Paper: PMC4417594
Source: Rummagene, which extracts columns of genes from supplementary tables. Genes are given as human symbols even where the study used another organism, and not in the table's order.

Column: OMCL2015-187849.nxml--Unnamed_0
Genes (5): TNF MT-CO2 MPO CXCL8 NFASC
